Paper: PMC11413085
Source: Rummagene, which extracts columns of genes from supplementary tables. Genes are given as human symbols even where the study used another organism, and not in the table's order.

Column: 10565_2024_9916_MOESM8_ESM.xlsx-Supplementary_Table_1-Table_S1_DEGs_were_identified_in_melanoma_cells_with_TTC_treatment_by_high-throughput_transcriptome_sequencing
Genes (1122): A2M A4GALT ABCA2 ABCB6 ABCC2 ABCC3 ABHD15 ABHD17C ABHD6 ABI3 ABTB1 ACAD11 ACAN ACAT2 ACLY ACP5 ACSF2 ACSL3 ACSL4 ACSS2 ACTA2 ACTB ACTG1 ADAM23 ADAMTS1 ADAMTSL4 ADGRF1 ADGRL1 ADISSP ADRB2 AHNAK2 AJAP1 AJUBA AK4 AKR1B1 AKR1C1 AKR1C2 AKR1C3 ALDOC ALPK1 ALPK2 ALPP ALYREF AMACR AMOTL2 ANG ANGPTL4 ANKH ANKRD1 ANKRD2 ANKRD34A ANKRD37 ANKZF1 ANLN ANO8 ANXA1 ANXA3 ANXA4 ANXA9 AP1M2 APLP1 APOBEC3G APOBEC3H APOE AQP3 ARHGAP11A ARHGAP19 ARHGAP23 ARHGAP29 ARHGEF37 ARHGEF39 ARHGEF6 ARL4C ARL8A ARLN ARMC6 ARMCX3 ARNT2 ARRB1 ARRDC3 ARSA ARSG ART3 ASAH1 ASAP3 ASIC3 ASPM ASS1 ATAD2 ATAD3B ATOH8 ATOSA ATOSB ATP2B4 ATP9A ATXN1 AURKA AURKB AXL B3GNT5 B4GALNT4 BAIAP2L2 BAMBI BARX1 BCAS3 BCKDHA BCL2L1 BCL6 BEND5 BEX4 BFSP1 BHLHE40 BHLHE41 BIRC3 BIRC5 BLM BLVRB BMF BNIP3 BNIP3L BOC BOP1 BORCS6 BRSK1 BST2 BTG1 BTN3A1 BTN3A3 BUB1 BUB1B C10orf90 C11orf86 C11orf96 C12orf75 C19orf81 C1RL C2orf72 C2orf81 C3 C6orf141 CA11 CA9 CADPS2 CALB2 CALCOCO1 CAMP CAPN3 CAPN5 CAPS CARD10 CARD6 CARMIL2 CASTOR2 CAV1 CCDC149 CCDC184 CCDC28B CCDC74B CCDC92 CCDC9B CCL2 CCL28 CCN1 CCN2 CCN3 CCNA2 CCNB1 CCND1 CCNDBP1 CCNE2 CCNF CCNG2 CCPG1 CD36 CD55 CD68 CD70 CD82 CDC20 CDC25A CDC42EP1 CDC42EP5 CDC45 CDCA3 CDCA5 CDCA7 CDCA8 CDK18 CDK19 CDK2AP2 CDKN1A CDKN1B CDON CDRT4 CEBPB CEMIP CENPA CENPK CENPM CENPW CENPX CERCAM CERS1 CERS4 CERT1 CFAP96 CGN CHAF1A CHAF1B CHI3L2 CHPF CHRNA9 CHST1 CIART CIP2A CLCN6 CLEC2B CLIP3 CLIP4 CLN6 CLSPN CMSS1 CNN2 CNN3 CNPY4 COL11A2 COL12A1 COL6A1 COL6A2 COL9A2 COL9A3 COLEC12 COPA COPG1 COPZ2 COXFA4L2 CPA4 CPEB2 CREB3L3 CREBRF CRELD1 CRIM1 CRLF1 CRYAB CRYL1 CSE1L CSGALNACT1 CTHRC1 CTNNAL1 CTPS1 CTSD CTSF CTSK CTSZ CUL7 CXCL1 CXCL16 CXXC5 CYB5D2 CYP2E1 CYP4V2 CYP51A1 DAAM2 DBNDD1 DCTPP1 DDAH1 DDIT3 DDIT4 DDX39B DEPDC1 DEPDC1B DEPTOR DHCR24 DHCR7 DHRS2 DHRS7 DHX9 DIPK2A DIXDC1 DKK1 DLC1 DLG4 DLGAP5 DLX2 DNAH9 DNAJB2 DNAJB9 DNAJC4 DNAJC6 DNASE2 DOC2A DPYSL2 DSCC1 DTL DTYMK DUSP1 DUSP10 DUSP4 DYNLT3 DYRK1B E2F8 EBNA1BP2 ECH1 ECT2 EDEM1 EDNRB EFEMP1 EFNA3 EGLN1 EGR1 EIF2AK3 ELL2 ELOVL4 ELOVL6 EN1 ENO2 ENO3 EPAS1 EPHA2 EPHA3 EPHB1 EPOP EPOR ERBB3 ERCC6L ERG28 ERO1A ERO1B ESM1 ESPL1 ESPN ETS1 EVA1A EVI5L EXTL1 EZR F2R F3 FABP5 FABP7 FADS1 FAM111B FAM114A1 FAM117A FAM117B FAM162A FAM174A FAM219A FAM8A1 FARP1 FASN FAXDC2 FBN1 FBXO2 FBXO27 FCER1G FCRLA FDFT1 FGF11 FGFBP1 FGFBP2 FIG4 FIRRM FJX1 FKBP10 FKBP1B FLG FLRT2 FLT3LG FOS FOSL1 FOXF1 FOXO1 FOXO4 FTH1 FURIN FXYD3 FXYD6 FYB1 FZD1 FZD7 GAA GADD45B GALT GBE1 GBP2 GCHFR GDA GDE1 GDF1 GDF11 GDF15 GDPD1 GEM GGT7 GINS2 GJA3 GJB1 GJB3 GLRX GMNN GNAS GOLGA2 GOLGA7B GPATCH4 GPR137B GPR146 GPR153 GPRC5C GPRIN1 GRAMD1B GRIK2 GRN GSDMB GSE1 GSN H2AC6 H2AX H2BC4 H4C14 H4C15 H6PD HBP1 HELLS HENMT1 HES1 HES7 HEY1 HGSNAT HHEX HHIPL2 HID1 HILPDA HJURP HK2 HLA-B HLA-C HMCN1 HMGB2 HMGCL HMGCR HMGCS1 HMMR HOOK2 HOXA13 HPCAL1 HPDL HR HRCT1 HS3ST3A1 HSD17B7 HSF4 HSP90AA1 HSPA8 HSPB8 HTRA1 HYI ICA1 ICAM1 ID1 ID2 ID3 IDH1 IDH2 IDI1 IDUA IFI27L2 IFI35 IFITM1 IFITM10 IGFBP5 IGFBP7 IL11 IL13RA1 IL13RA2 IL17D IL24 IL6R INHA INPP5F INSIG1 INSIG2 IRAK2 IRS1 ISG20 ITGA1 ITGA10 ITGA2 ITGAX ITGB3 ITGB8 ITM2B ITPRIP JAZF1 JDP2 JMY JUNB JUP KAT2B KAZALD1 KCNAB2 KCNC3 KCNK6 KCTD11 KDELR3 KDM3A KDM4B KDM4C KDM5B KDM6B KDM7A KIAA0040 KIF11 KIF18B KIF20A KIF23 KIFC1 KIFC2 KISS1 KLC4 KLF9 KLHDC2 KLHL24 KNSTRN KPNB1 KRT14 KRT18 KRT80 KRT86 KRTAP2-3 KYNU LAMA4 LAMB3 LAPTM5 LBHD1 LDB2 LDHA LDLR LEMD1 LGALS3 LHPP LHX4 LHX8 LIMA1 LIN7B LIPA LMBRD1 LMF1 LMNB2 LMO7 LOC107984449 LOC728392 LPAR2 LPCAT1 LPIN1 LPL LRATD2 LRP1 LRP11 LRRC17 LRRC4B LSAMP LSS LTBP3 LTBP4 LTV1 LURAP1L LY96 LYAR LYPD1 LYPD3 LYZ MAF MAGED1 MAGED2 MAGED4 MAGEH1 MAML3 MAP3K10 MAPRE3 MARCHF2 MARCHF4 MB21D2 MCF2L MCM10 MCM2 MCM3 MCM4 MCM5 MCM6 MCM7 ME1 MELTF MFGE8 MGP MGST3 MIB2 MICA MINDY1 MISP MKI67 MLLT3 MMAB MMP1 MMP16 MMP9 MNMIP1 MNT MOCOS MPI MPP4 MRC2 MRGPRX3 MRTO4 MSH2 MSH6 MSMO1 MSX2 MTHFR MVD MVK MVP MXD1 MXD4 MXI1 MYBL2 MYH15 MYOF MYPN NAA80 NANOS1 NASP NCALD NCAPH NCOA7 NDC80 NDRG1 NDRG2 NECAB3 NEDD4L NEFL NEU1 NEXN NF2 NFATC4 NFKB2 NFKBIA NGFR NIM1K NIPAL3 NIPSNAP1 NNMT NOP56 NPC1 NPIPB15 NPTXR NR1H3 NR4A1 NR4A2 NRCAM NRG1 NRN1 NRP2 NSDHL NTM NTNG2 NUCB2 NUCLEOLIN NUDT14 NUDT18 NUDT8 NUP155 NUPR1 OAF OAS1 OCEL1 ODC1 OPTN ORAI3 OSMR OSR2 P2RX6 P3H4 P4HA1 P4HA2 PA2G4 PAM PANX2 PAPSS2 PAQR6 PAWR PBXIP1 PC PCDH10 PCDH7 PCLAF PCNA PCSK1 PCSK1N PCYOX1L PDCD4 PDE3A PDE4D PDGFRL PDIA5 PDK1 PDK4 PDP1 PDZRN3 PFKFB4 PGK1 PGM1 PGM5 PGPEP1 PHACTR1 PHF19 PHF21A PHLDA1 PHYH PINK1 PIR PITPNC1 PJA2 PKDCC PKMYT1 PKNOX2 PKP2 PLB1 PLCD1 PLCD4 PLD1 PLD3 PLEKHA1 PLEKHA2 PLEKHA7 PLEKHG5 PLEKHH1 PLIN2 PLK1 PLK2 PLPP1 PLPP4 PLPP5 PLXNA3 PLXNB3 PMEPA1 PNPLA3 PNPLA8 PNRC1 POFUT4 POLA1 POLD4 POLE2 POLR1G PPFIA3 PPFIA4 PPM1K PPP1R1B PPP2R5B PRC1 PRICKLE1 PRICKLE3 PRIM1 PRNP PROX1 PRPS2 PRR16 PRRX1 PRSS33 PRSS35 PRUNE2 PRXL2A PSAP PSRC1 PTCH1 PTGES PTGS2 PTPRE PTPRJ PTPRN PTPRU PXYLP1 QPRT RAB17 RAB26 RAB3A RAB4B RAB5B RAB7B RABAC1 RAD54L RALGDS RAMP1 RANBP1 RANGAP1 RASA4 RASA4B RBM24 RCC1 RCN3 RDH11 REEP2 REEP6 RELB RELL2 RETREG1 RFC2 RFC3 RFLNB RFTN2 RGL3 RGS7 RHOU RIPK4 RLBP1 RNASE4 RNF122 RNF125 RNF128 RNF144A RNF145 RNF24 RNPEPL1 ROPN1B RORA RORB RRAGA RRAGD RRM2 RRP1 RTN2 RTN4RL2 RUMY1 RUMY2 RUMY3 RUMY4 RUVBL1 RXRG S100A1 S100P S1PR1 S1PR2 SAA1 SACK1D SAMD11 SAMTOR SAPCD2 SAT1 SATB1 SC5D SCARA5 SCD SCX SDC3 SEC24D SEL1L3 SELENOH SELENOM SEMA3B SEMA6A SERGEF SERPINA1 SERPINA3 SERPINA5 SERPINA6 SERPINB7 SERPINE2 SERPINF1 SERTAD3 SESN3 SEZ6L2 SFT2D2 SFXN2 SGK1 SH2B2 SH2B3 SH2D2A SH3BP4 SH3PXD2B SHC2 SHC4 SHISA2 SHISA4 SIDT2 SKA3 SKAP2 SLAIN1 SLC12A8 SLC16A13 SLC16A4 SLC17A5 SLC18B1 SLC19A1 SLC1A1 SLC1A4 SLC25A1 SLC25A19 SLC25A23 SLC25A36 SLC25A42 SLC25A45 SLC26A2 SLC27A1 SLC27A3 SLC29A2 SLC2A13 SLC2A3 SLC2A6 SLC38A10 SLC41A2 SLC44A1 SLC50A1 SLC5A3 SLC67A1 SLC6A15 SLC6A8 SLC7A8 SLCO4C1 SLFN5 SLIRP SLIT2 SMAD9 SMARCD3 SMIM14 SMOC1 SMPD1 SNAI1 SNAI2 SNAP25 SNAPC1 SNCA SNCG SNTB1 SOD3 SORCS1 SOX4 SOX5 SPACA9 SPAG4 SPARC SPATA31C2 SPC24 SPDL1 SPHK1 SPON2 SPP1 SPRY1 SPRY4 SQLE SQSTM1 SRCIN1 SREBF2 SSBP2 ST3GAL5 ST3GAL6 ST6GAL1 ST8SIA4 STARD4 STBD1 STC1 STMN1 STON1 STRA6 STX1A STXBP1 SULF1 SULT1A4 SVIL SYT1 SYT11 SYTL5 SYVN1 TACC3 TANC2 TAPBP TAX1BP3 TBC1D10A TBC1D17 TBC1D19 TBX2 TCAF2 TCF7L2 TCOF1 TCP11L2 TEAD4 TEDC2 TEKTIP1 TENT5A TESC TFAM TFAP2B TGFA TGFBI TGIF1 TGM2 THAP8 THBS1 THBS3 TIMM10 TIMP1 TIPIN TLCD1 TM4SF18 TM7SF2 TMED7 TMEM102 TMEM117 TMEM134 TMEM135 TMEM150A TMEM158 TMEM171 TMEM200B TMEM229B TMEM244 TMEM255A TMEM255B TMEM263 TMEM38A TMEM45A TMEM47 TMEM50B TMEM53 TMEM59L TMEM86A TMEM87B TMEM88 TMEM8B TMT1A TNFAIP3 TNFRSF12A TNFRSF14 TNFRSF19 TNFSF9 TNNT1 TOB1 TOM1 TOMM40 TOP2A TP53INP1 TPD52L1 TPM1 TPP1 TPX2 TRAPPC6A TRIB1 TRIB2 TRIM2 TRIM5 TRIM6 TRIM62 TRIML2 TRIP13 TRIQK TRMT61A TRPM4 TRPT1 TRPV2 TRPV4 TSC22D3 TSHZ2 TSPAN11 TSPAN12 TSPAN2 TSPAN31 TTC3 TUBA1A TUBA1B TUBB4A TUBB4B TUBG2 TXNIP TYMS UAP1L1 UBA7 UBE2C UBE2L6 UBE2S UCN2 UHRF1 UNC13A UNC13D UNG UPK1A UPRT UST UTP20 UTS2 VAX2 VEGFA VGF VLDLR VPS37D VPS9D1 VSTM1 VWA5A WASHC3 WBP1 WBP1L WDR76 WDR77 WDTC1 WHRN WIPI1 YIF1A YIPF2 YPEL2 YPEL3 YPEL4 YPEL5 YWHAH ZBTB7B ZDHHC24 ZER1 ZNF160 ZNF367 ZNF436 ZNF554 ZP1 ZSWIM4 ZSWIM5 ZWINT
